Source: Rummagene, which extracts columns of genes from supplementary tables. Genes are given as human symbols even where the study used another organism, and not in the table's order.

Genes (28): LDLR, NR1H4, ABCB11, ABCG5, ABCG8, FAS, CYP27A1, IL10, SLC27A2, HMGCR, GPBAR1, FFAR2, PNPLA2, CYP7A1, SCD, IL4, LPL, ABCA1, DGAT2, GAPDH, SLC27A5, LIPE, TJP1, HMGCS1, FFAR3, FGF21, DGAT1, MUC2
Column: pone.0280850.s004.docx-0-Gene
Caption: or GAPDH. Sequences of all primers used in this study are available in the **S1 Table**  Primer sequences for real-time PCR.(DOCX)  Click here for additional data file

Paper: PMC9897547
